Source: Rummagene, which extracts columns of genes from supplementary tables. Genes are given as human symbols even where the study used another organism, and not in the table's order.

Genes (28): CCL1, CCL11, CCL13, CCL2, CCL21, CCL22, CCL24, CCL26, CCL27, CCL7, CCL8, CSF2, CX3CL1, CXCL1, CXCL10, CXCL11, CXCL13, CXCL2, CXCL5, CXCL6, CXCL8, IFNG, IL10, IL16, IL2, IL4, IL6, MIF
Column: mmc1.docx-0-Cytokines_and_MMP_s
Caption: Supplementary data

Genes (26): CCL15, CCL17, CCL19, CCL20, CCL23, CCL25, CCL3, CCL5, CSF3, CSRP2, CXCL12, CXCL16, CXCL9, IL1R1, MMP1, MMP10, MMP12, MMP13, MMP2, MMP3, MMP7, MMP8, MMP9, TNF, TNFSF10, VEGFA
Column: mmc1.docx-0-Cytokines_and_MMP_s_1
Caption: Supplementary data

Paper: PMC5833916
